Paper: PMC4546326
Gene lists read by software from the paper's tables and supplementary files (Rummagene). Names were converted to human gene symbols, whatever the organism studied; row order is not kept.

Column: 40659_2015_Article_38.nxml--Gene
Caption: 163 overlapping CNV genes that were also detected by microarrays were obtained, of which 2**4**  CNV-driven genes in lung SCCFCGR3AFCGR2BAMY2AAMY2BCFHLCE1DCFHR3TP63MUC4MUC20TMPRSS11EZDHHC11HLA-DQA1ARHGEF5CES1LILRB5
Genes (16): AMY2A, AMY2B, ARHGEF5, CES1, CFH, CFHR3, FCGR2B, FCGR3A, HLA-DQA1, LCE1D, LILRB5, MUC20, MUC4, TMPRSS11E, TP63, ZDHHC11
